Source: Rummagene, which extracts columns of genes from supplementary tables. Genes are given as human symbols even where the study used another organism, and not in the table's order.

Genes (9): C5, C7, C6, SUPT20H, C12orf57, C4A, C3, C2, C9
Column: fped-12-1434493.nxml-Table_1-Unnamed_0

Paper: PMC11289977
